Paper: PMC7323936
Source: Rummagene, which extracts columns of genes from supplementary tables. Genes are given as human symbols even where the study used another organism, and not in the table's order.

Column: v1.xml-Table_1-GENES
Genes (7): BHLHE40, CTNNA2, FBXW7, FHIT, RBL2, RUNX3, SMAD4

Column: v1.xml-Table_1-GENES_1
Genes (8): CCND1, EGFR, KRAS, MYC, PAK4, RALA, TERT, ZNF217

Column: v1.xml-Table_1-Possible_Targets_1
Genes (6): EGLN3, KAT7, MAPK8IP1, MED29, PRKCB, WNT5B
